Paper: PMC5386686
Gene lists read by software from the paper's tables and supplementary files (Rummagene). Names were converted to human gene symbols, whatever the organism studied; row order is not kept.

Column: oncotarget-08-19310.nxml--Marker
Caption: cells, cytotoxic T cells, NK cells, macrophages, dendritic cells and also immune checkpoints (Table **1**)  Characteristics of immunohistochemical markers usedCD3CD8CD57Granzyme bCD4CD20CD163S100PD-L1CTLA-4CXCR4P53P16
Genes (9): B3GAT1, CD163, CD274, CD4, CD8A, CDKN2A, CTLA4, CXCR4, TP53
